Paper: PMC5192280
Gene lists read by software from the paper's tables and supplementary files (Rummagene). Names were converted to human gene symbols, whatever the organism studied; row order is not kept.

Column: WJG-22-10680.nxml--Gene
Caption: A 49-year-old woman presented with rectal bleeding and diarrhea in March **2**  Alterations observed for Case 2 in the short list of clinically relevant genesAPCBRCA1FGFR4GLI2JAK2JAK3KDRKRASMETRAD51CSLC28A1THRAUIMC1
Genes (13): APC, BRCA1, FGFR4, GLI2, JAK2, JAK3, KDR, KRAS, MET, RAD51C, SLC28A1, THRA, UIMC1
